Paper: PMC11426138
Source: Rummagene, which extracts columns of genes from supplementary tables. Genes are given as human symbols even where the study used another organism, and not in the table's order.

Column: mmc1.docx-0-Genes
Genes (5): GAPDH, HMOX1, PTGS2, ROS1, SLC7A11
